Paper: PMC4227109
Gene lists read by software from the paper's tables and supplementary files (Rummagene). Names were converted to human gene symbols, whatever the organism studied; row order is not kept.

Column: bcr3683-S3.xlsx-Sheet1-Unnamed_1
Caption: PIK**3**  Additional file 3: Table S3Genes comprising the signatures of Creighton et al., Loi et al. and Saal et al. The coefficient describes whether the gene contributes positively or negatively to the gene signature (GS) score. “X” denotes which GS the gene was used in. The red font indicates that the gene was not mapped to the Illumina array data. The total counts for the genes that were mapped from the original publication to the Illumina array data are as follows: 176 of 181 for PTEN-loss-GS (Saal), 231 of 236 for PIK3CA-GS (Loi) and 1,733 of 1,793 for PI3K-GS (Creighton)  Click here for file
Genes (1706): WDR4 RPS6KA5 ZNF302 F12 CTSH PIGP MEAF6 RAB33A CCDC85B DDIT4 SEPHS2 MXD3 SWAP70 GNL2 IKZF3 IARS1 SLC33A1 ARFIP2 LMO4 NOL6 PDE6D POP5 KBTBD2 SULT2B1 SPSB3 CDK19 METTL25B YWHAZ PTRH2 NAA50 AK2 ZSCAN9 ANKRD36B NCR3 FRAT2 MAP1LC3B WASF1 IFT57 CBLB ALDH3A2 DUSP3 POLR3G DCAF10 BBC3 POP7 SETD6 HSPA4L FXR1 KRT10 CCPG1 SPAG1 ERP44 EVL AGO3 IER3 RASSF3 BAG2 ENDOD1 PTDSS1 RGS10 CD248 AP2M1 MAP3K3 DDX10 NISCH SURF1 CA12 PUS7 NIP7 NOP14 RNF4 FRAT1 RPE GLRX2 CTDSP2 ANO10 AUNIP MADD DNASE1 NQO2 PTPN2 NDUFA10 FRYL PPM1H ACAT2 TPRKB ATG4B VPS26A TNKS CXCL13 PDCD5 MINK1 NDC80 U2AF2 RAB38 OGT PRDX3 RGS19 UFD1 ATG101 XPNPEP1 TIGAR MAEA C1orf50 VGLL4 MRPL39 PARP6 ECD TUBB2A DCAF11 MYB CCNI TDG CTSB FZD4 TIMM44 SCAMP1 LAMP2 TRAPPC3 DEFA5 RNF186 TFRC GPR137B CYB5A SPOP AHR PITPNB PUM1 VOPP1 CDK10 ATP6V0C SUB1 NSF ZBTB10 TMEM70 EIF4E ZSCAN32 AIMP1 RRP1B MUC3B PMM1 ADAM17 ACTR10 ABCF2 SYNCRIP PPM1D ANKRD49 ULBP2 LDAF1 MBD4 HPRT1 ZNF500 FOSB GAREM1 SLC2A10 SUCLG2 C5orf22 H1-2 GINS1 FAM149B1 MR1 KRT81 MSTO1 CACYBP RPP25 XPO6 PRDM2 WASF3 FXR2 PRKACB TUBB6 SYP TNXB DEXI GLT8D1 RCAN1 GOLPH3L XPOT KRT2 SOX4 ISG20L2 HSPA4 TPSAB1 INPP5A VRK1 ZCCHC10 KLF7 HECA ABHD6 GATA3 ELF2 MCFD2 IFIT5 XYLB ALG5 IL23A TTC31 SDC1 JPT1 SESN1 PHGDH CLCC1 MINDY1 EXOSC4 JUND ZBTB44 GMNN WDR48 EXOC1 SERINC3 BRWD1 SLC16A7 CDC14A AIMP2 ICA1 HMBOX1 LEPR MICAL2 GNA11 PRMT2 OGFOD2 TPM1 SUPT6H WWTR1 ATG4A KDR DHX16 HFE NBN TBC1D8 RYBP MRPL58 ALDH6A1 HMGCL PSME3 GABPB2 WDR19 SPTLC2 RPIA GPN2 RO60 CYP51A1 ARHGEF5 HMMR RASA1 ZNF202 ENO2 BAG1 SENP5 THAP7 SS18L2 TIPRL POLR3K TEX261 UTP11 FLCN ASPH ZWILCH RNF32 HDAC6 EMC8 NETO2 NAP1L2 CCHCR1 CHAC1 EDNRA ETS2 LYPLA2 PUM2 RRP15 NXT1 LAS1L SPCS3 VCP ISCU GOT1 PRSS8 MANF ENOSF1 HSPA5 PER2 PLPP3 ZNF410 LRRC59 NUP153 NSDHL DNTTIP2 HSPA1A UBAC1 ZDHHC6 SPANXC CIRBP ZNF593 ATG13 TBC1D9 IFI16 ABCA1 GTF2H3 SMARCA5 PPP6C TXNL4B CIAO1 SNRPA1 THRB SCYL3 PPP6R3 PPIC NPLOC4 DNAJC16 ATM TDP1 UBE2V2 MTAP ZNF143 SLC35B1 PRMT3 CKAP4 IDH1 SGK1 LAD1 VDAC2 ANKRD12 SEC13 ADAM2 AMACR DCUN1D4 GRPEL1 GATAD2A ZC3H13 DBN1 CCNE1 ZNF75D TAF13 CUL1 CHORDC1 NUDT2 RECQL5 SPATA2 BAG6 FHL2 YME1L1 CNTRL KLHDC3 CORO1C BCS1L NUDC REST ZC3H4 BUD23 LRIG1 GOLGB1 GCLM POLQ MYC SLC16A3 GRIK2 ABCE1 TNRC6B TTC23 HEXA ACSM3 HNF1A TLN1 LETMD1 KHNYN RANBP10 CXXC4 YIPF3 HMOX1 HSPD1 PHTF2 HSPB8 POR COL11A1 TRMT1L MTCP1 TECR SHROOM2 HYOU1 MFN2 MLX SH3BGRL SERBP1 SHQ1 URI1 CBFB NAA15 MOB4 CCNL1 BAG5 WDR43 PSMD12 NXF1 AP2B1 HSPA2 BMERB1 GLS LRRC23 RSRP1 SRSF1 SRSF3 HEXIM1 CEP68 NUCB2 VIPAS39 PIK3CD AVP ZNF224 COQ10B MED27 DRAP1 ANP32A PNPLA2 PCSK6 TRAK1 TBL2 ARTN ICAM3 AMD1 HDAC5 LSS BCAS2 CLCN7 ZNF146 CHMP6 PIPOX GABBR2 ELOVL6 MAP3K9 TREX1 PMM2 CLOCK ZNF268 FAM13B KDELR2 UBE2L3 UBE2E1 PREB FEN1 KDM3A ZNF134 UMPS SCAF8 MIS12 CSE1L IDS SLC2A6 EML1 SEH1L SH2B2 TACO1 VAPB ECI2 PALLD MED14 C11orf24 CHD1 PSMD14 THUMPD1 MRPS12 BCKDHA EIF3B SHOC2 NR2C2 PAPOLA MARF1 PFDN1 R3HDM2 ZFX CDK5RAP1 MMD STARD13 AKIRIN1 ME1 GJB3 RBM38 DUSP6 SNRNP40 MUL1 IGSF3 HRAS CIAO2B GRSF1 RAD51C TOM1 CCT2 UBAP2L PPAN UBE2G2 ATG3 SEC23IP CD4 CALM1 SLC7A5 LARP4 PRR4 DNAJA1 NAA35 ICMT HNRNPAB ITCH EIF2B3 BPTF DESI1 PLAUR PSMD11 LRIF1 ARF1 RIN2 TSPY1 LIG3 HMGCS1 DRG1 LRP8 TRIB3 RBM5 MCMBP WDR59 E2F3 PNRC1 STON1 NAT10 AGPAT5 GREB1L FAM120A PFDN2 HSD17B11 GCFC2 PSMA3 TESK2 MRPL3 ZNF638 CHAF1A C12orf43 ADORA2B FDFT1 STAM2 UAP1 SLC25A32 H2AC14 TSR1 MXI1 CDKN1B WHR1 PBXIP1 HSPA6 ARHGEF7 ALLC GTF2A2 COPB1 FLAD1 PPID RNGTT IGF1R CCT6A CELF1 INPP4B MAPRE1 TMEM41B BACH1 MICU1 CAND1 PCMTD2 H2AZ2 TLE3 PUM3 FRMD4A HLA-B ZNF606 RRN3 UBE2D3 SSX3 DNAJC8 PLIN2 ADAP1 MSMO1 CUL3 YTHDF3 ACP6 RRS1 ARL4C PLPBP YTHDC1 BNIP3L IPO7 ARCN1 CLEC16A TRAF3 PSMC2 KDM3B KMT5B FOXO3 ESS2 ARHGAP29 GCDH ASCC2 KCNAB1 HINFP MKLN1 PDIA6 FOXJ3 MRPL18 APTX ZFR2 MRPS17 CLEC10A RAB5IF OSBP H2AC6 ARPC5 ADH5 RAB31 RALGDS NOP56 STK16 SNRPD1 ACTMAP CEP57 CNOT2 ATP2A2 RFC3 MCM3AP PAFAH1B1 SLC19A1 CETN3 QKI PTPRF FKBP14 CCT3 AARS1 ERBB3 RUFY2 IMP3 POLR2F SLC27A2 TMED7 PLK2 TAF2 TRAK2 EIF2AK3 MRTO4 TARDBP MRPS11 TMEM109 GPRC5A SIDT1 MYBBP1A KCTD5 NIPBL WIPI2 DDHD2 KDM8 OFD1 KIAA1614 VRK3 NANOG ATP1B1 STIP1 TFAM LSM2 CHFR RNASEH1 FNDC3B NEK2 BTG1 CHAF1B ATG2B RIPOR1 SMAD3 DEGS1 XPC MXD1 ADCY3 JMJD6 BORA USP2 MXD4 SCAMP4 VDAC3 WDR46 LRRC42 ERMAP PDSS1 PSMC1 RBM3 TFDP1 CDR2 YPEL1 HNRNPA1 TSTD2 TEAD4 CKS2 LSM5 TXNL1 ANP32E COA4 SLC35E3 SCD CD55 DDX47 ATP6V0B DPY19L4 HMGN4 COPS8 CAMSAP2 TOPBP1 SFI1 PSMA6 MYCBP RER1 EIF3J SMC5 ATP6V0A2 DBI CCNE2 DENR FBXO21 RPL39L LMO3 SLC15A1 EAPP ZNF516 ATP5MJ RAD21 PNISR VEGFC CHRNA5 SIGLEC8 ARF4 RANBP1 PLD1 UBE2N GLA TRIM66 PIK3CA KHDC4 CSNK1A1 CDC5L LMNA EIF2B4 COQ8A ATP6V1C1 SLC4A7 TIMM17A SLC25A15 DNAJA3 DLG4 UBE2D2 NEDD9 CHUK MKS1 DDX39A PBX1 AKR7A2 DZANK1 ARL1 UGDH YTHDC2 HIF1A PHACTR2 TAF11 SLC16A6 GLIPR1 MRPL19 PCOLCE2 ZMPSTE24 CAST GABRR1 EAF2 ZYX SMCO4 QRSL1 KIF5C DCAF8 PPP1R8 SFXN1 SKP2 ACSBG2 BUB1 SAR1A DDX54 ALK SLC52A2 GPBP1L1 H2AX GUSB MBTPS1 SNX5 LARP1 BICRAL ANKFY1 IRF1 TES CYLD NDRG1 EIF1AX GMPS ILRUN RMND5A MTREX PUF60 BTG2 ZEB1 WDR5B SEPHS1 OSER1 TANK EEF1E1 NUP98 MPZL1 ABHD5 KDM4B DNPH1 TRIM33 UBE2J1 H2AC25 CCT4 HMGCR SNAPC3 EIF2AK1 PSRC1 MORC4 PRNP STK39 NDST2 PARP2 EIF3G ITSN1 SUN2 TPD52L2 DR1 TMEM43 H4C6 SET PNN OGA ABHD2 SLC29A1 CFAP298 SLC3A2 RNF44 WDR74 SRP19 FYCO1 CALCOCO1 TIMM8A CYB5B RNF13 KAT5 GARRE1 ETF1 TRIOBP ZWINT MAPK8IP2 KLF2 ELOVL5 ETNK1 TMEM14A RMC1 ZMYM5 CRYZL1 PHF10 NMD3 SASH1 TNFRSF12A GLUL TPP1 PPP3CB PAICS ELOA SMARCA2 CHMP2B ALDH9A1 SPOCK2 SLBP MICB NCK1 TRIB1 PSMG1 MAD1L1 MSH6 PHLDA1 UBE3A HSPA1B PTP4A1 FBXL2 MUTYH FHOD1 TRIM13 TRAPPC9 CDC6 LIN7C POGZ CARS1 ST6GALNAC2 TCERG1 CWC25 CSK HK2 STRA6 TFE3 SETD1B ESF1 SLC1A1 RAB1A ITGA2B HELLS CKLF MTHFSD CHMP1B MAFF SENP3 MTMR6 PHC2 MTMR2 CFP HACD2 HYPK SQLE MOSPD2 CDC25C SEC23B GATAD1 UTP18 CDKN3 ALDH7A1 H3C10 PEX3 LASP1 AATF PAM TMEM94 CTNND1 FAM3C ATP13A3 RREB1 MLEC FZD2 TARS1 FNTA SF1 ZNF688 CCDC59 EIF5 PARP4 DDX21 PIGT TXNIP MYO6 EIF2S2 SSR1 IRS2 TBC1D2B FERRY3 ORAI3 TMCO6 HBP1 H2BC12L MVD METTL5 IMPA1 EHD4 NFYB TUBB3 SMOX ABI1 RB1CC1 CLN5 LILRB2 HSP90AB1 TMED2 ARID4A CSRP2 FOXN3 CBR1 TIPIN LDHA GTF3C2 PLXNB1 GDI1 MICALL2 ANAPC13 BLM NCS1 SERTAD2 TRIO BLCAP STARD7 GLI2 DDX24 IFRD1 JRK NTSR1 TSG101 CBX7 CSTF2 TOMM40 BOLA1 MICA SAP30L ARMCX3 APOBEC3B ABCF1 PPP1R14D OARD1 PPFIA1 DNAJC2 APAF1 WAC CBS EMC6 CHD9 POGK CTTNBP2NL POLR2E RPP40 FHL1 TFDP2 GLRX DUT GCG HSPH1 TIA1 MECP2 SLC35H1 EIF4A3 CC2D1A GTPBP4 DLAT MCM6 MORF4L2 SEC24D ACOT8 DDA1 TMEM87A RAB14 ACD SLC39A14 GNG5 TUBA4A PRKAB2 PPM1A ELP5 WDR77 MSX1 HDAC2 INTS5 NUFIP1 CCDC7 PABPC4 MMUT ANKRD11 TMEM260 ZMYM4 SLC24A1 PHF3 PLA2G3 CFB NUP88 MCAM MKRN1 WIPF2 DHX40 CTSA ACAT1 WDR1 FGD1 BYSL SELE ZFTRAF1 CALR PDK2 PSPH CNNM2 ANKRD10 EXOSC2 DOLK PPCDC KRR1 NRAS MAPK1IP1L DHCR7 HAGH PRUNE1 KATNA1 METAP2 RRP9 TSLIG3A GOLGA3 NOL11 FKBP1A CSNK2A2 RND1 NPC2 CNNM3 SLC38A6 USP33 PEX7 KMT2A ENDOG SDF2L1 SSX2IP GZMM MAX H3C7 EHD3 RRP1 CENPF NUP85 GAS1 DESI2 BSDC1 UBE2H USP14 NUMA1 SPR DYNLL1 SUPT16H TBC1D4 MYLIP CAMK2N1 PRPSAP2 KIF13A HCCS FASTKD1 PPP2CB RNF114 RDH11 SYNJ2 SF3B3 MVK PINK1 ACP3 RETSAT STAG2 TPD52L1 LEPROTL1 ADARB1 PDIA4 OSTM1 PLEKHB2 CENPB CCNG1 RNF216 ARID5B GRN U2SURP DDB2 G3BP2 GGA2 TBC1D10B DDX56 SETD3 UTP14A PRORP RAPGEF2 KCTD2 SRSF6 TOR3A CST3 UNKL RPN1 GCH1 FOSL1 MED23 H2AC8 TTK SIRT1 CCDC86 AKAP1 ITGB1BP1 FUT4 AUH CPNE1 MOCS2 EMC7 GAB1 TXNDC9 HOXA1 CRIPT MYCL ENTREP1 SIAH2 POLA2 ANKRA2 LACTB2 HMG20B RERE CIT BRD3 PPP2R2B SLC38A2 EDF1 MYDGF CNIH1 FTSJ1 SLC7A11 NR2F2 MTX2 SRSF2 CSF2 HMGB2 RAB29 BHLHE40 MAML1 KLHL22 DBP NUP58 FAM20B FASTKD2 ARHGAP32 CALU TMEM33 KCNMB4 CARHSP1 EXOC4 RNMT PMAIP1 PFKP TIMM8B TMED5 IGBP1 TMEM187 LMO2 LSG1 ANK1 ODC1 ZNF512B TRIT1 ARHGAP25 ATF7IP CFLAR CRELD2 DDX3X BIK SVIL PDS5A SLC25A17 CCNG2 FLRT3 PPP1R13L MTO1 ADNP2 STC1 BNIP1 ACSL3 SEC61B DICER1 EMG1 GORASP2 ST3GAL1 CD59 TSPAN31 SLC35A5 PPP2CA AHSA1 PRPF4 HPCAL1 CEP72 CREBZF POPDC3 GGT1 ZNF266 NSUN5 CTSK GNA12 RBL2 SEC23A SMAD4 ADCY1 GCC2 ACTN1 TYW2 LGALS8 NUP155 SHLD2 BRMS1 SPRED2 TTI2 GTF3C1 ARHGAP45 HERPUD1 SRP72 ADISSP PKP1 P4HA1 COPZ2 COA7 ULK1 ASPM ZNF706 DHX58 SAMD4A ELK4 MFAP3L TMEM97 PAK4 ATXN3 NOLC1 NCAPG2 N4BP2L1 POFUT2 YPEL5 COA3 DYRK2 KIZ RSBN1 WARS1 WDR45B NUDT6 SRRT H1-10 DENND5A CCDC47 CREM DIP2C SYT17 DCTN5 TMEM243 CDK9 TXNDC15 ZNF277 SLC1A4 GRWD1 CD99 IDH3A CRABP2 RIPK4 RPP21 DDOST EIF5B CCND3 ARHGDIA SRPRB SYNM ZNRD2 KPNA1 UBR4 GLYR1 SLC25A11 PSMC5 SLC31A1 HOMER1 PDCD11 SIRT6 REEP5 MED8 PDGFD ZMYND10 VPS4B HEATR3 SOX13 NUSAP1 ARB2A ACADVL NES ALDH1B1 PPME1 SFN RNF138 SYF2 GRB10 UBXN7 SIDT2 DNAJB1 NFYC PRPS1 EBP ZDHHC24 ITSN2 RBM12 PLCB4 PRKAR2A POLR2K LPGAT1 ACTR1B NUDT18 H2AJ P2RY2 GNL3 VPS13B RPL36AL SNX3 SLC20A1 NEK7 BBLN RNF25 RIOK2 FMOD SLC30A9 DNAJB6 GLUD1 DELE1 HAX1 HSPA8 CAPN9 YTHDF1 DKC1 MACROH2A2 RETREG2 RBM25 TMEM230 CMC2 GRB7 MTRR CEBPG ING4 SLC5A3 ID2 OGFOD1 USP22 HARS1 WDR37 USP3 TRIP6 NOL3 MAT2A SRSF7 MAPK6 AJAP1 BRD8 POLD4 CELSR3 DERL2 SLC7A6 GFOD1 CRY1 IKBKB WDTC1 SERINC1 GLB1 SETDB1 ACLY DUSP2 ISOC2 PHLDA2 VPS28 G3BP1 UBE2K CCT6B ZFP36L2 ACRV1 CHCHD3 CRBN KIF13B GPR137 TMX4 KDM5B LAMA3 KDM4A CTH ORAI2 RBM4B DUSP11 PDCD4 LDLR ATP6V1D CREBL2 AP5S1 TRAPPC6A ARF6 DDX18 SERP1 DEPTOR SMPDL3A KLHDC2 INSIG1 TOP2A ETHE1 SRRM1 PPOX CUL7 RFC5 HILPDA SLC13A1 ANXA3 IDI1 H2BC12 FAXDC2 ESPL1 B4GALT5 TK2 FZD6 NOC3L SERPINB1 FBXO40 DFFA PLXDC1 TUBB4B TP53 ARPC5L NGLY1 CDCA3 MCM3 TRIP12 DAD1 HEMK1 CCT5 TMEM121 BBOF1 SLC7A1 PPRC1 KLF5 LETM1 ZPR1 SPATS2L ADD3 IRX5 PGLS YARS1 PTS RFX5 CHIC2 SPTSSA RRBP1 IDH3B ZNF510 CARF HEATR1 TLE1 PTPRA GJA1 SF3B4 DTL GTF2E2 EEIG1 MLLT10 FADD CALB2 AAMDC CASP7 CARD10 VCL AVL9 VKORC1 SRM NDUFAF4 TXNRD1 MCM10 DIMT1 CRTAP CEBPB CNOT8 BBS1 PSEN1 DYNLT3 YIPF6 RRM2 NOL7 WDR3 TFPT MRPL46 MGAT2 RANBP2 LRRC17 PRMT1 UTP3 UCK2 PIP4K2C SLC14A2 EIF2S1 KDSR TATDN2 WEE1 CTNNBL1 H2BC5 CCT7 PPP2R1B TRMT61A BTG3 ZSCAN26 MAP7D1 C19orf53 BAZ2B ESRRB TRIM24 KDELR3 CUL4B RTN2 CHD3 TXNRD3 TGM2 HAUS4 SNX1 GAS2L1 MYD88 ANAPC5 EIF4ENIF1 TNFAIP8 CORO1A HSP90AA1 CHST11 RAB8A NARS1 KL ZNF787 UCHL5 ITGAE EPB41L1 TRIP10 CCDC28A POLE2 PRR13 YRDC MAT2B ZNF33B MICALL1 PPIF RIOK3 SLC1A5 RAD50 HCFC2 GOSR2 PRKAG2 ZKSCAN1 SAR1B ACAD10 SLC16A1 BCLAF1 BCL6 FOXA1 CD1C CTCF H2BC21 KANK1 WSB1 SEC61A1 COPS4 IRF3 WASHC4 THRA H2BC9 CDON PSME4 PGM3 TMPRSS2 PREPL ASH2L CIAPIN1 POLR2B SKAP2 HSPA14 ZDHHC7 DTNA UBE2L6 TCP1 YIPF5 CDT1 MST1 ASNS SLC35E2B RIOX2 MRPL15 CSRP1 VPS11 CTPS1 NOP16 KIF18A WNK1 VEGFA PDLIM7 DHX30 DCUN1D2 FTSJ3 DDX19A GALE NANS ESR1 RAI14 OPCML SOX9 KAT6B FARSA NMNAT2 MLLT11 CDC37 CAVIN1 FIG4 MARCKSL1 MAN1B1 TPPP3 HIGD1A BAHCC1 INTS8 SSH1 H2BC11 UBE2M TTC27 FANCC DDX5 DENND4B RXRB FADS1 CREB3L2 KLHL24 ASXL1 THOC1 MAPKAPK3 TUBG1 C10orf95 FKBP4 POLE3 USP39 CALHM2 COL4A3 DHDDS

Column: bcr3683-S3.xlsx-Sheet1-Unnamed_7
Genes (225): EPHA3 NPAS2 ID4 REEP1 LGALS8 PPM1D PRRC2C LPXN UCP2 CEACAM6 H2AC18 MYC HOMER1 CAP2 CTNND2 H2BC21 WNT5A ATP1B1 CRAT CLMN ABCA5 FOXI1 TPD52L1 MYO10 PAM CD74 TOX3 RBPMS LDHB PFN2 RET PITX1 PFKM SINHCAF ADORA2A NKX3-1 CST4 YBX3 KRT7 SCGB2A2 NEDD9 MAN1C1 CPE TUBD1 HPGD GALNT10 SPTLC2 OAZ3 ZFP36L2 QSOX1 NOD2 TMPRSS3 TNIK PDP1 CBR3 CAPN2 ID2 FGFR2 SNX7 SMG8 GRB14 BIRC3 PRRG4 TXN PMP22 E2F5 LGALS3 CALML5 PLAAT4 CBS SQLE ECHDC1 TCIM PLAT ACSL5 APPBP2 DACH1 C2CD2 PDZK1IP1 TNFSF10 PLN CGA MNAT1 TLE1 CCT2 NAT1 BTN3A3 HLA-DQB2 RPL38 GSTP1 MMD RRAS2 HMGCS2 PSMD12 SORL1 PEG3 GLRX OGN HLA-B PLA2G2A GINS2 GPC4 MSX2 IGSF3 ZC2HC1A RRAGD NOTCH2 ARPP19 ZBTB10 ASNS SRI RPS6KB1 LIMCH1 SPAG16 HLA-DMB TRAF5 BEX3 NIBAN1 IQGAP2 ZFP36L1 GPR137B EPHX1 TFAP2A DHX40 ESR1 AR DHTKD1 LGALS9 WASF3 FXYD5 HDGFL3 GLRB ARHGDIB SASH1 EVL LY75 PERP FMOD EIF2S3 MUC1 EHF KLF4 ENTPD5 DDHD2 CEACAM5 HLA-DMA ENTPD3 KDELR3 MT1E DOP1B LEF1 H2AC25 OXTR DTNA SERPINA3 H2AC8 H2AC11 SDC2 GALNT7 SMYD3 ARNT2 PYCARD PLOD2 C4B ENC1 MAFF GNA14 TACSTD2 REPS2 CDCP1 PDE4DIP RAMP1 GAD1 RPL14 PLCB4 RAD51C RAD21 CFB DSP SCGB1D2 IER3IP1 ENPP4 CTBP2 SH3BP4 C4A IRS2 HSPA4L PIK3R1 ICAM1 MET ERAP2 PSD3 PFDN4 BCL2 CCL5 CDV3 GULP1 THBD OAS2 PPFIBP2 ALDH5A1 FZD6 PIK3R3 PTRH2 TCEAL9 GOLM1 GMDS KIF13B CISD1 HSPA6 BST2 ORC5 ALOX5 ATP6V0E1 CASP1 GALNT2 GRB7 SGCE RLN2 PSIP1 PIGF TRIM2 SLC17A5 SHANK2 LTF

Column: bcr3683-S3.xlsx-Sheet1-Unnamed_13
Genes (176): FSCN2 MELK ATP13A3 STOX2 MRS2 CFAP20 MTMR3 CPZ ESRP1 KIF4A CCNB2 VPS36 CBX1 MGST3 CCNB1 SEC14L1 JAM3 U2AF1 UMPS IDE KIF2C PDGFRB TGFBRAP1 DHX58 SH3TC2 STMN1 GART APOBEC3B SPART STAT1 ABLIM1 MAF CNN2 PTTG1 MCM3 MYH11 SNAPC3 PIK3CA CDCA2 RAD51C KIF14 STRAP TSC22D1 STMN3 TASOR2 TUFM BRWD1 THAP12 MED28 WDR73 SGO2 CDH12 RBMX DMAC2 PSMD12 SNRPD1 BUB1 ZDHHC13 MARCHF7 ING3 SUMO3 RAB6A ATAD1 TUBB4B PARP14 PTPRM SRSF1 CHORDC1 DKK3 MRPL50 PATL1 SACK1D UQCR11 DUSP6 MLF1 DCTN2 MIER2 CKS2 WASHC5 STK38 KIFC1 HNRNPU TIMM17A ATP9B PLA2G4B EPHA4 RSF1 TCTN3 EXO5 TP53BP2 PCNA SEMA6D SRPK1 ENPP3 FMOD RPS23 SNX3 UBQLN1 PRDX1 PLSCR1 ACTR1A CENPE CUL4B RFC4 DRAP1 BTAF1 TCF19 RAB27A KIF2A GPBP1L1 ITPK1 NEK2 TRIM4 ILF2 ASB6 METTL18 CENPW RUBCN PCBP2 ARL6IP6 WBP1L ZMYND8 TOPBP1 SAMD9L MMP23B ATAD2 VRK2 MANEA ARMC8 RACK1 GABARAP TRA2B LRP4 NUDCD1 RACGAP1 AURKA NUP160 ZNF672 GNA11 CDC7 GPKOW SEMA5A CTPS1 PNPT1 FKBP1B NELFE COMP ECE1 CCSAP MCM6 WDHD1 PTEN TMED10 HIF1AN KPNA2 BIRC3 CEP85 CLNS1A DTX3L KIF23 HDAC2 CHAF1B MRPL48 RPS6KA5 ANP32B PAICS DLGAP5 SENP5 PACC1 DCAF6 TRIM13 HLTF SPRED2 STK16 STIP1 GZMH
